Paper: PMC11876432
Source: Rummagene, which extracts columns of genes from supplementary tables. Genes are given as human symbols even where the study used another organism, and not in the table's order.

Column: 41598_2025_91007_MOESM1_ESM.docx-0-Gene
Genes (7): PCDH19 GABBR2 SLC12A5 YWHAG CACNA1H CUX2 GABRA2
